Paper: PMC9891384
Source: Rummagene, which extracts columns of genes from supplementary tables. Genes are given as human symbols even where the study used another organism, and not in the table's order.

Column: SC-014-D2SC05511B-s001.xlsx-L-r_GGAA_8-L-r_GGAA_8_Upregulated
Genes (372): ACER2, ACHE, ACP4, ADAMTS1, ADM, ADRB2, AEBP1, AEN, AHR, AKR7L, ANKRD1, ANKRD39, ARC, AREG, ARHGAP30, ARRDC3, ATF3, B3GNT5, BACH2, BBC3, BCAR3, BCL10, BIRC3, BTBD19, BTG2, C2CD2, C2CD2L, CACNB4, CAVIN4, CBARP, CCN1, CCN2, CDC14A, CDK5R1, CDKN1A, CEP85L, CFAP43, CHIC2, CMYA5, CNST, CNTF, CPEB3, CPEB4, CREBRF, CRISPLD2, CSRNP1, CXCL1, CXCL2, CXCL8, CXorf38, DCAF4L1, DCUN1D3, DDIT3, DDR2, DKK1, DLX2, DNMBP, DUSP1, DUSP10, DUSP2, DUSP4, DUSP5, DUSP6, DYRK1A, EDN1, EGR1, EGR2, EGR3, ELAPOR1, EPGN, EPHA2, EREG, ERRFI1, ETV3, ETV5, F3, FAM169A, FAS, FBXW10, FBXW10B, FBXW7, FHL2, FKBP2, FOS, FOSB, FOSL1, FOXC2, FOXN2, FRMD6, FSIP1, FUT1, GADD45A, GADD45B, GAN, GARIN1A, GCSAM, GDF15, GEM, GPAT3, GPR3, GPR61, GRAMD1B, H4C3, HAS2, HBEGF, HECA, HES1, HIVEP1, HMGA2, HMOX1, HOOK2, HSPA6, ICAM1, ID1, IER2, IER3, IL11, IL12A, IL16, IL1A, IL20RB, IL24, IL6, IL7R, INKA1, INPP5D, IPMK, IRAK2, IRF2BPL, ITPRIP, JAG1, JUN, JUNB, KBTBD8, KCNJ12, KDM6B, KIAA1549L, KLF10, KLF2, KLF6, KLHL11, KLHL15, KRT6A, LATS2, LDLR, LIF, LOC122526780, LONRF1, LONRF3, LRP12, LY6G5B, LYAR, MACROD2, MAFF, MAK16, MAP2K3, MAPK8IP2, MDM2, MED26, MSL2, MST1, MYC, MYH3, MYLIP, NDRG1, NDUFV2, NECTIN4, NEK7, NFAT5, NFATC2, NFKB2, NFKBIE, NHLH1, NNAT, NOCT, NOTCH1, NOXO1, NR4A2, NR4A3, NR6A1, NRP1, NT5DC3, NUAK1, NUAK2, NUFIP2, OTUD3, PAG1, PARD6B, PDE4D, PER2, PFKFB3, PGAM2, PGF, PHLDA1, PIANP, PKP2, PLAU, PLAUR, PLCL2, PLCXD2, PLK2, PLK3, PMAIP1, POU5F1, PPARGC1B, PPM1D, PPP1R15A, PPP1R3B, PRAG1, PRDM1, PRKCE, PRKCH, PROZ, PRX, PTAFR, PYGM, RAB3A, RAPGEF3, RARA, RASD1, RASSF9, RBAK, RBBP8NL, RBM15, RC3H1, RELB, RESF1, REST, RGS16, RGS2, RIPK2, RND3, RNF19B, ROR1, RRM2B, RUNX1, SAMTOR, SCAND3, SDC4, SDE2, SERPINB9, SERPINE1, SERTAD1, SESN2, SGK1, SH2B3, SKIL, SLC16A6, SLC25A25, SLC30A1, SLC43A2, SLC5A11, SMAD7, SMOX, SNAI1, SNAI2, SNAPC1, SOCS3, SOX13, SOX9, SPEN, SPNS2, SPOCK2, SPRY2, SPRY4, ST3GAL1, STK40, STX1A, SUSD6, SYDE2, SYNE4, TAF4B, TAF7L, TBX2, TCF7L2, TCIM, TCN2, TENT5A, TENT5C, TFAP2E, TGDS, TGFA, TGIF1, THBD, THBS1, TIPARP, TMEM236, TMPPE, TNFAIP3, TNFRSF10A, TNFRSF10B, TNFRSF10C, TNFRSF10D, TNFRSF21, TP53INP1, TRIB1, TRIM35, TRIML2, TSC22D2, TUFT1, TXNIP, UCP3, UGCG, USP18, VCPIP1, VEGFA, VGF, VWA5B2, WHAMM, WNK4, WTIP, YOD1, ZBTB20, ZBTB34, ZBTB39, ZBTB43, ZBTB49, ZBTB6, ZC3H12A, ZC3H12C, ZDHHC11, ZDHHC11B, ZFHX3, ZFP36, ZFP36L2, ZIC5, ZKSCAN2, ZMAT3, ZNF121, ZNF160, ZNF217, ZNF253, ZNF254, ZNF264, ZNF267, ZNF273, ZNF28, ZNF296, ZNF304, ZNF416, ZNF430, ZNF432, ZNF44, ZNF441, ZNF442, ZNF462, ZNF473, ZNF483, ZNF484, ZNF490, ZNF506, ZNF543, ZNF549, ZNF555, ZNF596, ZNF654, ZNF669, ZNF699, ZNF708, ZNF721, ZNF736, ZNF765, ZNF79, ZNF805, ZNF808, ZNF813, ZNF816, ZNF823, ZNF845, ZNF92, ZSWIM4, ZSWIM6

Column: SC-014-D2SC05511B-s001.xlsx-L-r_GGAA_8-Unnamed_1
Genes (371): ACER2, ACHE, ACP4, ADAMTS1, ADM, ADRB2, AEBP1, AEN, AHR, AKR7L, ANKRD1, ANKRD39, ARC, AREG, ARHGAP30, ARRDC3, ATF3, B3GNT5, BACH2, BBC3, BCAR3, BCL10, BIRC3, BTBD19, BTG2, C2CD2, C2CD2L, CACNB4, CAVIN4, CBARP, CCN1, CCN2, CDC14A, CDK5R1, CDKN1A, CEP85L, CFAP43, CHIC2, CMYA5, CNST, CNTF, CPEB3, CPEB4, CREBRF, CRISPLD2, CSRNP1, CXCL1, CXCL2, CXCL8, CXorf38, DCAF4L1, DCUN1D3, DDIT3, DDR2, DKK1, DLX2, DNMBP, DUSP1, DUSP10, DUSP2, DUSP4, DUSP5, DUSP6, DYRK1A, EDN1, EGR1, EGR2, EGR3, ELAPOR1, EPGN, EPHA2, EREG, ERRFI1, ETV3, ETV5, F3, FAM169A, FAS, FBXW10, FBXW10B, FBXW7, FHL2, FKBP2, FOS, FOSB, FOSL1, FOXC2, FOXN2, FRMD6, FSIP1, FUT1, GADD45A, GADD45B, GAN, GARIN1A, GCSAM, GDF15, GEM, GPAT3, GPR3, GPR61, GRAMD1B, H4C3, HAS2, HBEGF, HECA, HES1, HIVEP1, HMGA2, HMOX1, HOOK2, HSPA6, ICAM1, ID1, IER2, IER3, IL11, IL12A, IL16, IL1A, IL20RB, IL24, IL6, IL7R, INKA1, INPP5D, IPMK, IRAK2, IRF2BPL, ITPRIP, JAG1, JUN, JUNB, KBTBD8, KCNJ12, KDM6B, KIAA1549L, KLF10, KLF2, KLF6, KLHL11, KLHL15, KRT6A, LATS2, LDLR, LIF, LONRF1, LONRF3, LRP12, LY6G5B, LYAR, MACROD2, MAFF, MAK16, MAP2K3, MAPK8IP2, MDM2, MED26, MSL2, MST1, MYC, MYH3, MYLIP, NDRG1, NDUFV2, NECTIN4, NEK7, NFAT5, NFATC2, NFKB2, NFKBIE, NHLH1, NNAT, NOCT, NOTCH1, NOXO1, NR4A2, NR4A3, NR6A1, NRP1, NT5DC3, NUAK1, NUAK2, NUFIP2, OTUD3, PAG1, PARD6B, PDE4D, PER2, PFKFB3, PGAM2, PGF, PHLDA1, PIANP, PKP2, PLAU, PLAUR, PLCL2, PLCXD2, PLK2, PLK3, PMAIP1, POU5F1, PPARGC1B, PPM1D, PPP1R15A, PPP1R3B, PRAG1, PRDM1, PRKCE, PRKCH, PROZ, PRX, PTAFR, PYGM, RAB3A, RAPGEF3, RARA, RASD1, RASSF9, RBAK, RBBP8NL, RBM15, RC3H1, RELB, RESF1, REST, RGS16, RGS2, RIPK2, RND3, RNF19B, ROR1, RRM2B, RUNX1, SAMTOR, SCAND3, SDC4, SDE2, SERPINB9, SERPINE1, SERTAD1, SESN2, SGK1, SH2B3, SKIL, SLC16A6, SLC25A25, SLC30A1, SLC43A2, SLC5A11, SMAD7, SMOX, SNAI1, SNAI2, SNAPC1, SOCS3, SOX13, SOX9, SPEN, SPNS2, SPOCK2, SPRY2, SPRY4, ST3GAL1, STK40, STX1A, SUSD6, SYDE2, SYNE4, TAF4B, TAF7L, TBX2, TCF7L2, TCIM, TCN2, TENT5A, TENT5C, TFAP2E, TGDS, TGFA, TGIF1, THBD, THBS1, TIPARP, TMEM236, TMPPE, TNFAIP3, TNFRSF10A, TNFRSF10B, TNFRSF10C, TNFRSF10D, TNFRSF21, TP53INP1, TRIB1, TRIM35, TRIML2, TSC22D2, TUFT1, TXNIP, UCP3, UGCG, USP18, VCPIP1, VEGFA, VGF, VWA5B2, WHAMM, WNK4, WTIP, YOD1, ZBTB20, ZBTB34, ZBTB39, ZBTB43, ZBTB49, ZBTB6, ZC3H12A, ZC3H12C, ZDHHC11, ZDHHC11B, ZFHX3, ZFP36, ZFP36L2, ZIC5, ZKSCAN2, ZMAT3, ZNF121, ZNF160, ZNF217, ZNF253, ZNF254, ZNF264, ZNF267, ZNF273, ZNF28, ZNF296, ZNF304, ZNF416, ZNF430, ZNF432, ZNF44, ZNF441, ZNF442, ZNF462, ZNF473, ZNF483, ZNF484, ZNF490, ZNF506, ZNF543, ZNF549, ZNF555, ZNF596, ZNF654, ZNF669, ZNF699, ZNF708, ZNF721, ZNF736, ZNF765, ZNF79, ZNF805, ZNF808, ZNF813, ZNF816, ZNF823, ZNF845, ZNF92, ZSWIM4, ZSWIM6

Column: SC-014-D2SC05511B-s001.xlsx-L-r_GGAA_8-L-r_GGAA_8_Downregulated
Genes (184): ABCA5, ABLIM2, ACOT6, ACP6, ADAMTS10, AGAP2, ALDH1L2, AP5S1, APBB1IP, ARHGAP24, ASB16, AXIN2, B3GNT9, BIK, BMF, BUB1B, C5AR2, CACFD1, CACNG4, CCDC88B, CCIN, CD24, CDH6, CFAP54, CLTCL1, CMKLR2, CORO6, CTRL, CTTNBP2, CYB5R5, DDIT4L, DGCR6, DHFR2, DLGAP5, DLX6, DMBX1, DNAJC22, DOLK, DRC3, DYRK1B, ERVV-2, EVPLL, EXD3, F2R, FAHD1, FAM241B, FAM78A, FANCF, FIG4, FOXD3, FOXO4, FOXS1, FZD2, FZD6, GAS7, GK, GLIS1, GNAO1, GNAZ, GNG2, GPER1, GPR141, GPR155, GPR173, GPR20, GRAMD4, H1-10, HEATR5A, HNRNPH2, HOXB13, HOXB9, HSPB3, IFT70A, IFT81, IL22RA1, IPO8, JMJD7-PLA2G4B, KCTD12, KCTD21, KIAA0513, KIAA1143, LGR6, LMO1, LRRC15, LRRIQ1, LRRK2, LRRN2, LYPD6, MAGEF1, MAP1A, MARCKSL1, MARVELD1, MATCAP2, MLXIPL, MON2, MOXD1, MRO, MTLN, NANOS1, NAP1L5, NAT14, NATD1, NEK11, NEK3, NKX3-2, NMNAT2, NOG, NOTCH2NLC, NOXA1, NR3C2, NREP, NUDT18, OLFML2B, OSGEPL1, PAQR8, PCDHB12, PCDHGA6, PGGHG, PGRMC2, PIGC, PLCXD3, PLXNA4, PNMA1, PNMA2, PNPLA8, POU3F2, PRDM6, PRR16, PSKH1, RMI2, RNF26, RORC, RPGRIP1L, SALL2, SBK1, SBSPON, SCN1A, SDC3, SEC22A, SENP8, SLC25A27, SLC25A42, SLC35A4, SLC40A1, SMIM10L1, SMIM14, SNN, SPATA31H1, SPTSSA, SRGAP3, SULF1, SUOX, SWSAP1, TBC1D8B, TENT5B, TESMIN, THTPA, TINCR, TIPE1, TMEM168, TMEM187, TMEM250, TMEM37, TMEM60, TMEM87B, TMT1A, TRMT1L, TRMT61B, TSPAN10, TSPAN18, TTLL6, UBQLN2, VSIR, WDHD1, WDR19, YTHDC2, ZBED3, ZFP90, ZNF341, ZNF362, ZNF497, ZNF738, ZNF775, ZSCAN30

Column: SC-014-D2SC05511B-s001.xlsx-L-r_GGAA_8-Unnamed_6
Genes (183): ABCA5, ABLIM2, ACOT6, ACP6, ADAMTS10, AGAP2, ALDH1L2, AP5S1, APBB1IP, ARHGAP24, ASB16, AXIN2, B3GNT9, BIK, BMF, BUB1B, C5AR2, CACFD1, CACNG4, CCDC88B, CCIN, CD24, CDH6, CFAP54, CLTCL1, CMKLR2, CORO6, CTRL, CTTNBP2, CYB5R5, DDIT4L, DHFR2, DLGAP5, DLX6, DMBX1, DNAJC22, DOLK, DRC3, DYRK1B, ERVV-2, EVPLL, EXD3, F2R, FAHD1, FAM241B, FAM78A, FANCF, FIG4, FOXD3, FOXO4, FOXS1, FZD2, FZD6, GAS7, GK, GLIS1, GNAO1, GNAZ, GNG2, GPER1, GPR141, GPR155, GPR173, GPR20, GRAMD4, H1-10, HEATR5A, HNRNPH2, HOXB13, HOXB9, HSPB3, IFT70A, IFT81, IL22RA1, IPO8, JMJD7-PLA2G4B, KCTD12, KCTD21, KIAA0513, KIAA1143, LGR6, LMO1, LRRC15, LRRIQ1, LRRK2, LRRN2, LYPD6, MAGEF1, MAP1A, MARCKSL1, MARVELD1, MATCAP2, MLXIPL, MON2, MOXD1, MRO, MTLN, NANOS1, NAP1L5, NAT14, NATD1, NEK11, NEK3, NKX3-2, NMNAT2, NOG, NOTCH2NLC, NOXA1, NR3C2, NREP, NUDT18, OLFML2B, OSGEPL1, PAQR8, PCDHB12, PCDHGA6, PGGHG, PGRMC2, PIGC, PLCXD3, PLXNA4, PNMA1, PNMA2, PNPLA8, POU3F2, PRDM6, PRR16, PSKH1, RMI2, RNF26, RORC, RPGRIP1L, SALL2, SBK1, SBSPON, SCN1A, SDC3, SEC22A, SENP8, SLC25A27, SLC25A42, SLC35A4, SLC40A1, SMIM10L1, SMIM14, SNN, SPATA31H1, SPTSSA, SRGAP3, SULF1, SUOX, SWSAP1, TBC1D8B, TENT5B, TESMIN, THTPA, TINCR, TIPE1, TMEM168, TMEM187, TMEM250, TMEM37, TMEM60, TMEM87B, TMT1A, TRMT1L, TRMT61B, TSPAN10, TSPAN18, TTLL6, UBQLN2, VSIR, WDHD1, WDR19, YTHDC2, ZBED3, ZFP90, ZNF341, ZNF362, ZNF497, ZNF738, ZNF775, ZSCAN30

Column: SC-014-D2SC05511B-s001.xlsx-L-r_GA_20-L-r_GA_20_Upregulated
Genes (541): ABL2, ACER2, ADAP1, ADGRE2, ADM, ADRB2, AEN, AFDN, AHR, AIRIM, AKR7L, ALX3, AMOTL2, ANGPT2, ANKRD1, ANKRD18B, ANKRD33B, ANKRD39, ANTXR2, AOC2, APOE, ARC, AREG, ARHGAP30, ARHGAP39, ARHGEF28, ARRDC3, ARSJ, ATF3, ATXN7L2, AVIL, AXIN1, B3GNT5, BACH2, BAIAP3, BAK1, BBC3, BCAR3, BEND3, BHLHE41, BIRC2, BIRC3, BMI1, BMPR1B, BRAP, BTBD10, BTBD19, BTG2, C20orf204, C2CD2L, CARMIL2, CBARP, CCDC174, CCDC88C, CCDC9, CCL2, CCL5, CCN1, CCN2, CCND1, CCNJL, CDC14A, CDC42EP1, CDCP1, CDK5R1, CDK6, CDKN2AIP, CEP295NL, CFAP43, CGRRF1, CHIC2, CIMAP1B, CITED4, CLASRP, CLDN1, CNST, CNTF, COA8, COL17A1, CPEB3, CPEB4, CPLX1, CREBRF, CRTC2, CSF1, CSF2RA, CSRNP1, CXCL1, CXCL16, CXCL2, CXCL8, CXorf38, DCAF4L1, DCUN1D3, DDAH1, DDIT3, DDN, DDR2, DDX21, DKC1, DMD, DNALI1, DNMBP, DRAM1, DTNBP1, DUSP1, DUSP2, DUSP4, DUSP5, DUSP6, DUSP7, DUSP8, E2F4, EDN1, EGFR, EGR1, EGR2, EGR3, EIF5, ENAH, ENTR1, EPGN, EPHA1, EPHA2, ERAP2, EREG, ERF, ERRFI1, ETV3, ETV4, ETV5, F3, FAM169A, FAM86B1, FAS, FBLIM1, FBXW10, FBXW10B, FBXW7, FHL2, FHL3, FICD, FKBP2, FLI1, FOS, FOSB, FOSL1, FOXC2, FRMD6, FSIP1, FST, GADD45A, GADD45B, GATA2, GATA6, GBP3, GBP4, GCA, GDF15, GEM, GPAT3, GPBAR1, GPR37, GPR61, GPSM1, GTPBP4, H4C3, HAS2, HBEGF, HDAC9, HELZ2, HES1, HES7, HIVEP1, HIVEP2, HIVEP3, HK2, HMGA2, HOOK2, HSD11B2, ICAM1, IDI2, IER2, IER3, IFFO2, IFIH1, IFIT2, IGFBP3, IL11, IL12A, IL15RA, IL1A, IL20RB, IL24, IL27RA, IL36R, IL4R, IL6, INPP1, INPP5D, INSRR, IPMK, IQCJ-SCHIP1, IRAK2, IRF1, IRS2, ISG20, ITGAM, ITPRIP, JAG1, JUN, JUNB, KBTBD8, KCMF1, KCNAB3, KCNB1, KCNH1, KCNJ12, KCNJ14, KCNK5, KCNS1, KDM6B, KIAA1549L, KIF17, KLF10, KLF4, KPNA4, LACC1, LAMC2, LAMP3, LATS2, LCAT, LETM2, LIF, LONRF3, LRP12, LTO1, LY6G5B, LYAR, MACROH2A2, MAFF, MAP2K3, MAPK8IP2, MCF2L2, MCTP1, MDM2, MED10, MED26, MFSD2A, MICAL2, MIDN, MLPH, MOBP, MRPL1, MT1A, MX1, MX2, MYC, MYH3, NAB2, NDUFV2, NECTIN4, NEK7, NFAT5, NFKB1, NFKB2, NFKBIA, NFKBIB, NFKBIE, NHLH1, NIFK, NOCT, NOP58, NOTCH1, NOXO1, NPAS2, NR4A2, NR4A3, NRG1, NRP1, NSUN2, NT5DC3, NUAK1, NUAK2, OAS2, OAS3, OGFRL1, OSBPL10, PACC1, PAG1, PANX1, PARD3B, PARD6B, PARP12, PDCD2L, PDGFB, PDP1, PEA15, PER1, PER2, PFKFB3, PGF, PHC2, PHLDA1, PHLDB3, PICALM, PIK3CD, PIM3, PIP5K1A, PITHD1, PIWIL4, PKP2, PLA2G4C, PLA2G6, PLAC8, PLAU, PLAUR, PLCB4, PLCL2, PLD6, PLEK2, PLEKHA4, PLEKHO2, PLGLB2, PLK2, PLK3, PLPPR3, PMAIP1, POGLUT1, POLR3F, POLR3G, PPARG, PPARGC1B, PPM1D, PPP1R15A, PPP3CC, PRAG1, PRDM1, PRKAG2, PRKCE, PRKCH, PRR5, PTAFR, PTGER4, PTGS2, PTPN12, PTX3, PUM3, PYGM, RAB24, RAB3IL1, RAI14, RAPGEF3, RAPGEFL1, RARA, RASD1, RASEF, RASGRF2, RBAK, RBBP8NL, RBM15, RBM38, RCL1, REC8, RELB, RESF1, RFTN1, RGPD2, RGS16, RGS5, RIOK1, RND1, RND3, RNF126, RNF138, RNF19B, RNF2, ROR1, RP9, RREB1, RSPO2, RUNX1, RUNX2, RUNX3, SACK1G, SCX, SDC4, SELPLG, SEMA7A, SERPINB9, SERPINE1, SERTAD1, SESN2, SH2B3, SH2D3A, SH2D5, SHB, SINHCAF, SLC16A6, SLC16A9, SLC25A19, SLC25A25, SLC25A33, SLC2A3, SLC43A2, SLC44A2, SLCO2A1, SLCO4A1, SLIT2, SMAD7, SMG5, SMN1, SMN2, SMOX, SMURF1, SNAI2, SNAPC1, SOCS3, SOX13, SPATA32, SPHK1, SPNS2, SPRY2, SPRY4, SRR, ST3GAL1, STARD13, STC2, STK40, STOML1, STX11, STXBP6, SURF2, SURF6, SYDE1, SYDE2, TAF4B, TAP1, TAP2, TBX2, TCF7L1, TEAD4, TENT5C, TERF2, TET3, TFEB, TGFA, TGIF1, THBS1, TIGAR, TINAGL1, TIPARP, TLK2, TNF, TNFAIP3, TNFRSF10A, TNFRSF10B, TNFRSF10C, TNFRSF10D, TNFRSF12A, TNFSF15, TNIP2, TRA2B, TRAF1, TRAF2, TRAF4, TRIB1, TRIB3, TRIM26, TRIM35, TRIM36, TRIM47, TRIM8, TRIML2, TRPM4, TSC22D2, TSR1, TUFT1, TXNIP, TYMP, UBE2F, UBE2Q1, UGCG, USP18, USP36, UVRAG, VASP, VEGFA, VGF, WDR43, WHAMM, WNK4, WNT4, WTAP, WTIP, XK, YOD1, YRDC, ZBTB34, ZBTB48, ZBTB49, ZC3H12A, ZC3H12C, ZDHHC11, ZDHHC11B, ZFAND3, ZFP2, ZFP36, ZFP36L1, ZFR, ZIC5, ZMAT3, ZNF121, ZNF264, ZNF267, ZNF273, ZNF28, ZNF296, ZNF316, ZNF383, ZNF420, ZNF433, ZNF44, ZNF441, ZNF442, ZNF473, ZNF48, ZNF485, ZNF496, ZNF543, ZNF549, ZNF598, ZNF620, ZNF654, ZNF699, ZNF736, ZNF79, ZNF805, ZSWIM4, ZSWIM9, ZYX

Column: SC-014-D2SC05511B-s001.xlsx-L-r_GA_20-Unnamed_1
Genes (542): ABL2, ACER2, ADAP1, ADGRE2, ADM, ADRB2, AEN, AFDN, AHR, AIRIM, AKR7L, ALX3, AMOTL2, ANGPT2, ANKRD1, ANKRD18B, ANKRD33B, ANKRD39, ANTXR2, AOC2, APOE, ARC, AREG, ARHGAP30, ARHGAP39, ARHGEF28, ARRDC3, ARSJ, ATF3, ATXN7L2, AVIL, AXIN1, B3GNT5, BACH2, BAIAP3, BAK1, BBC3, BCAR3, BEND3, BHLHE41, BIRC2, BIRC3, BMI1, BMPR1B, BRAP, BTBD10, BTBD19, BTG2, C20orf204, C2CD2L, CARMIL2, CBARP, CCDC174, CCDC88C, CCDC9, CCL2, CCL5, CCN1, CCN2, CCND1, CCNJL, CDC14A, CDC42EP1, CDCP1, CDK5R1, CDK6, CDKN2AIP, CEP295NL, CFAP43, CGRRF1, CHIC2, CIMAP1B, CITED4, CLASRP, CLDN1, CNST, CNTF, COA8, COL17A1, CPEB3, CPEB4, CPLX1, CREBRF, CRTC2, CSF1, CSF2RA, CSRNP1, CXCL1, CXCL16, CXCL2, CXCL8, CXorf38, DCAF4L1, DCUN1D3, DDAH1, DDIT3, DDN, DDR2, DDX21, DKC1, DMD, DNALI1, DNMBP, DRAM1, DTNBP1, DUSP1, DUSP2, DUSP4, DUSP5, DUSP6, DUSP7, DUSP8, E2F4, EDN1, EGFR, EGR1, EGR2, EGR3, EIF5, ENAH, ENTR1, EPGN, EPHA1, EPHA2, ERAP2, EREG, ERF, ERRFI1, ETV3, ETV4, ETV5, F3, FAM169A, FAM86B1, FAS, FBLIM1, FBXW10, FBXW10B, FBXW7, FHL2, FHL3, FICD, FKBP2, FLI1, FOS, FOSB, FOSL1, FOXC2, FRMD6, FSIP1, FST, GADD45A, GADD45B, GATA2, GATA6, GBP3, GBP4, GCA, GDF15, GEM, GPAT3, GPBAR1, GPR37, GPR61, GPSM1, GTPBP4, H4C3, HAS2, HBEGF, HDAC9, HELZ2, HES1, HES7, HIVEP1, HIVEP2, HIVEP3, HK2, HMGA2, HOOK2, HSD11B2, ICAM1, IDI2, IER2, IER3, IFFO2, IFIH1, IFIT2, IGFBP3, IL11, IL12A, IL15RA, IL1A, IL20RB, IL24, IL27RA, IL36R, IL4R, IL6, INPP1, INPP5D, INSRR, IPMK, IQCJ-SCHIP1, IRAK2, IRF1, IRS2, ISG20, ITGAM, ITPRIP, JAG1, JUN, JUNB, KBTBD8, KCMF1, KCNAB3, KCNB1, KCNH1, KCNJ12, KCNJ14, KCNK5, KCNS1, KDM6B, KIAA1549L, KIF17, KLF10, KLF4, KPNA4, LACC1, LAMC2, LAMP3, LATS2, LCAT, LETM2, LIF, LONRF3, LRP12, LTO1, LY6G5B, LYAR, MACROH2A2, MAFF, MAP2K3, MAPK8IP2, MCF2L2, MCTP1, MDM2, MED10, MED26, MFSD2A, MICAL2, MIDN, MLPH, MOBP, MRPL1, MT1A, MX1, MX2, MYC, MYH3, NAB2, NDUFV2, NECTIN4, NEK7, NFAT5, NFKB1, NFKB2, NFKBIA, NFKBIB, NFKBIE, NHLH1, NIFK, NOCT, NOP58, NOTCH1, NOXO1, NPAS2, NR4A2, NR4A3, NRG1, NRP1, NSUN2, NT5DC3, NUAK1, NUAK2, OAS2, OAS3, OGFRL1, OSBPL10, PACC1, PAG1, PANX1, PARD3B, PARD6B, PARP12, PDCD2L, PDGFB, PDP1, PEA15, PER1, PER2, PFKFB3, PGF, PHC2, PHLDA1, PHLDB3, PICALM, PIK3CD, PIM3, PIP5K1A, PITHD1, PIWIL4, PKP2, PLA2G4C, PLA2G6, PLAC8, PLAU, PLAUR, PLCB4, PLCL2, PLD6, PLEK2, PLEKHA4, PLEKHO2, PLGLB2, PLK2, PLK3, PLPPR3, PMAIP1, POGLUT1, POLR3F, POLR3G, PPARG, PPARGC1B, PPM1D, PPP1R15A, PPP3CC, PRAG1, PRDM1, PRKAG2, PRKCE, PRKCH, PRR5, PTAFR, PTGER4, PTGS2, PTPN12, PTX3, PUM3, PYGM, RAB24, RAB3IL1, RAI14, RAPGEF3, RAPGEFL1, RARA, RASD1, RASEF, RASGRF2, RBAK, RBBP8NL, RBM15, RBM38, RCL1, REC8, RELB, RESF1, RFTN1, RGPD2, RGS16, RGS5, RIOK1, RND1, RND3, RNF126, RNF138, RNF19B, RNF2, ROR1, RP9, RREB1, RSPO2, RUNX1, RUNX2, RUNX3, SACK1G, SCX, SDC4, SELPLG, SEMA7A, SERPINB9, SERPINE1, SERTAD1, SESN2, SH2B3, SH2D3A, SH2D5, SHB, SINHCAF, SLC16A6, SLC16A9, SLC25A19, SLC25A25, SLC25A33, SLC2A3, SLC43A2, SLC44A2, SLCO2A1, SLCO4A1, SLIT2, SMAD7, SMG5, SMN1, SMN2, SMOX, SMURF1, SNAI2, SNAPC1, SOCS3, SOD2, SOX13, SPATA32, SPHK1, SPNS2, SPRY2, SPRY4, SRR, ST3GAL1, STARD13, STC2, STK40, STOML1, STX11, STXBP6, SURF2, SURF6, SYDE1, SYDE2, TAF4B, TAP1, TAP2, TBX2, TCF7L1, TEAD4, TENT5C, TERF2, TET3, TFEB, TGFA, TGIF1, THBS1, TIGAR, TINAGL1, TIPARP, TLK2, TNF, TNFAIP3, TNFRSF10A, TNFRSF10B, TNFRSF10C, TNFRSF10D, TNFRSF12A, TNFSF15, TNIP2, TRA2B, TRAF1, TRAF2, TRAF4, TRIB1, TRIB3, TRIM26, TRIM35, TRIM36, TRIM47, TRIM8, TRIML2, TRPM4, TSC22D2, TSR1, TUFT1, TXNIP, TYMP, UBE2F, UBE2Q1, UGCG, USP18, USP36, UVRAG, VASP, VEGFA, VGF, WDR43, WHAMM, WNK4, WNT4, WTAP, WTIP, XK, YOD1, YRDC, ZBTB34, ZBTB48, ZBTB49, ZC3H12A, ZC3H12C, ZDHHC11, ZDHHC11B, ZFAND3, ZFP2, ZFP36, ZFP36L1, ZFR, ZIC5, ZMAT3, ZNF121, ZNF264, ZNF267, ZNF273, ZNF28, ZNF296, ZNF316, ZNF383, ZNF420, ZNF433, ZNF44, ZNF441, ZNF442, ZNF473, ZNF48, ZNF485, ZNF496, ZNF543, ZNF549, ZNF598, ZNF620, ZNF654, ZNF699, ZNF736, ZNF79, ZNF805, ZSWIM4, ZSWIM9, ZYX

Column: SC-014-D2SC05511B-s001.xlsx-L-r_GA_20-L-r_GA_20_Downregulated
Genes (650): ABCB7, ABHD16B, ACACB, ACAD10, ACCS, ACOT1, ACTR6, ACYP1, ADAM22, ADAMTS10, ADAMTS16, ADGRA2, AFF1, AHNAK2, ALG10, ALG10B, ALG11, ALX1, ANG, ANGPT1, ANK3, ANKRD36, ANKRD36C, ANKRD9, ANLN, APC2, ARHGAP11B, ARHGAP24, ARHGEF25, ARHGEF9, ARID3A, ARL17A, ARMC2, ARSK, ARTN, ASB16, ASB4, ASB9, ASF1B, ASPM, ATG4C, ATM, ATP2A3, ATP6V1E2, ATXN7L3B, AXIN2, B3GALT4, B3GNT9, B4GAT1, BBS10, BCAN, BDH2, BIVM, BLCAP, BMF, BOLA1, BRCA1, BSDC1, BTN3A3, BUB1B, C11orf71, C14orf119, C14orf132, C14orf93, C1GALT1C1, C1GALT1C1L, C1QTNF6, C1orf216, C21orf58, C5AR2, C5orf24, C5orf63, C6orf47, C8G, C9orf40, CACFD1, CACNA1G, CADPS2, CALCOCO1, CARD6, CARD9, CARF, CASTOR2, CBY3, CCDC121, CCDC150, CCDC61, CCDC77, CCDC88B, CCL28, CCNG2, CD24, CDH6, CDK18, CDKN1C, CDKN2C, CDON, CEMP1, CEND1, CENPI, CEP162, CEP192, CEP44, CFAP44, CHRNB1, CHST14, CIITA, CLCNKB, CLDND2, CLTCL1, CMKLR2, CMTM8, CNOT6L, COL9A3, CORO6, COX7A1, CPLANE1, CPPED1, CRB1, CREG2, CRYBG1, CSDC2, CT83, CTH, CTHRC1, CXXC4, CYB5R5, CYP24A1, CYP27C1, CYP2R1, CYP39A1, CYSRT1, DAG1, DBF4B, DCN, DDIT4L, DEXI, DHFR2, DHRS3, DIO2, DLGAP5, DLX4, DLX5, DLX6, DMBX1, DMRTA1, DMXL1, DNAJB5, DNAJC12, DOLK, DPY19L1, DPYSL2, DRP2, DSEL, DYRK1B, EDDM13, EEIG1, EFCAB7, EFHC1, EHD3, EID1, EID2, EID2B, EIF4EBP2, EMILIN3, ENDOD1, EOMES, EPHA5, EPHA7, EPM2AIP1, ERLEC1, ERV3-1, ETNPPL, EVC, EXD3, EYA1, F8A1, FAHD1, FAM135A, FAM13A, FAM13C, FAM151A, FAM167B, FAM20C, FAM219A, FAM227A, FAM229A, FANCF, FANCM, FBXL8, FBXO43, FGD4, FGFBP1, FIRRM, FITM2, FLVCR2, FMN1, FNDC1, FNDC10, FOXD2, FOXN1, FOXO4, FOXO6, FOXS1, FPGT, FZD10, FZD2, FZD6, GABRE, GABRQ, GALNT3, GAS2, GATD1, GLI4, GLRX, GLTPD2, GNAO1, GNAZ, GON7, GPER1, GPR139, GPR141, GPR150, GPR155, GPR173, GPR180, GPR20, GPX8, GRID1, GVQW3, H1-0, H1-10, H2AC11, H2AC6, H2BC11, H2BC13, H2BC21, H3C10, HBP1, HDAC11, HEATR5A, HEY1, HILPDA, HMGCS1, HMMR, HMX2, HNRNPH2, HOXA13, HOXB13, HOXB3, HPDL, HRCT1, HSPA1A, HSPA1B, HSPA1L, HSPA2, HSPA4L, HSPA6, HSPA8, HSPB3, HYAL1, ID3, IDH1, IDI1, IFNAR1, IFT70A, IFT70B, IFT80, IFT81, IFTAP, IGF1, IGSF10, IL22RA1, ING4, INPP5J, INSIG1, IPO8, IRAK1BP1, JAKMIP3, JRKL, KANSL1L, KANTR, KBTBD3, KBTBD6, KCNMB3, KCNMB4, KCNQ1, KCTD21, KCTD7, KDM8, KIAA1143, KIF3C, KIZ, KLHL24, KLHL27, KLHL3, KLHL38, KLHL9, KNDC1, KREMEN1, LBH, LCA5, LDOC1, LFNG, LGR6, LIPT2, LMO1, LMTK3, LOC102723996, LOC124900467, LPIN3, LRRC2, LRRC3, LRRC32, LRRC37A, LRRCC1, LRRK2, LURAP1L, MAGEF1, MAP1A, MAP2K6, MARCKS, MARCKSL1, MARCOL, MARVELD1, MATCAP2, MAVS, MBNL2, MCF2L, MED20, MED21, MED7, MESP1, MFAP3L, MFN1, MIEF2, MINDY1, MIP, MMAA, MMP11, MMP19, MMP21, MNX1, MPLKIP, MRE11, MRGPRF, MRPL34, MRPL50, MSH2, MSMO1, MTERF2, MTUS2, MYOCD, MYT1L, NANOS1, NAP1L5, NAPEPLD, NAT1, NAT14, NBEA, NCF2, NDNF, NDRG4, NDST3, NEK10, NEURL1B, NFATC4, NIPSNAP3B, NKX3-2, NLRX1, NOTCH2NLC, NPBWR1, NREP, NUDT12, NYNRIN, ODAD2, OGFOD2, OLFML2A, OMA1, OSBPL7, OSGEPL1, OTX1, P2RX1, PABIR1, PAQR8, PASK, PBXIP1, PCBP1, PCDHAC2, PCDHB12, PCDHB13, PCDHGA10, PCDHGA7, PCDHGC3, PCK2, PCMTD1, PDCD4, PDE5A, PDGFRB, PDS5B, PDZD7, PEG10, PEX1, PEX2, PGCKA1, PGGHG, PGM2L1, PGRMC2, PHF7, PHTF1, PHYHIP, PIERCE2, PIF1, PIGC, PIGM, PIGV, PIK3R4, PKNOX1, PLA2G4A, PLAG1, PLCL1, PLCXD3, PLD4, PLPP6, PNMA1, PNPLA8, PNRC1, POLE2, POU3F2, PPM1E, PPP1R3E, PPP1R3G, PPWD1, PRDM6, PRH1, PRKG2, PRRT3, PSAT1, PSPH, PTPN4, PXMP4, RAB15, RAB17, RAB26, RAB3D, RAB40B, RAB5B, RALGPS1, RBL2, RECQL5, RFXAP, RHOBTB1, RHOBTB3, RHOV, RMI2, RNF26, RNFT1, RNPC3, RPGRIP1L, RRAGA, RTL8A, RTL8B, RTL8C, RTN4R, RUMY3, RWDD2A, S1PR3, SALL4, SAMD13, SAXO6, SCAND1, SCD5, SCN1A, SCN1B, SCUBE3, SDC3, SDHAF1, SDHAF4, SEC31B, SEMA6D, SEPHS2, SERPINB7, SERTM2, SESN3, SFN, SFXN5, SH3TC2, SIX5, SLAMF8, SLC12A8, SLC16A13, SLC17A5, SLC25A27, SLC25A42, SLC29A3, SLC2A12, SLC2A5, SLC30A4, SLC33A1, SLC34A3, SLC35A3, SLC35A4, SLC35E2B, SLC46A3, SLC5A3, SLC6A9, SLC9A3, SLF1, SMARCE1, SMIM10L1, SMIM14, SMIM30, SMIM8, SMPDL3A, SNN, SOX12, SPAAR, SPATA21, SPATA31H1, SPATA6, SPC24, SPIN4, SPINK13, SPINK5, SPRYD4, SPTLC3, SPTSSA, SQLE, SRP54, SRRM4, STARD9, STRADA, SULT1A1, SV2B, SWSAP1, SWT1, SYNE2, SYNJ2BP, SYNM, SYNPO2, SYT11, SYTL5, TAB1, TBC1D32, TBC1D8B, TCEAL1, TCEAL8, TENT5B, TESK2, TGFB3, TIGD7, TIMM10B, TIPE1, TMCC2, TMEM106A, TMEM107, TMEM143, TMEM168, TMEM187, TMEM203, TMEM254, TMEM266, TMEM60, TMT1A, TNFRSF11B, TNFSF12, TNS1, TP53INP2, TPGS1, TRAPPC2B, TRIM45, TRIM5, TRIM52, TRIM54, TRIM68, TRMT1L, TRMT61B, TRPM3, TRPV1, TSHZ2, TSLIG3A, TSPAN18, TSPYL1, TSPYL4, TSSK3, TTC23, TTC31, TTC32, TTK, TTLL6, TTPA, TUB, TUBA1A, TYW2, UBQLN2, ULK1, UNC50, UNC5D, UPRT, USP51, VAMP1, VASH2, VLDLR, VMAC, VPS54, VSIG10L2, VWA5A, VWDE, VWF, WDCP, WDHD1, WDR19, WDR5B, WDR6, WDR91, WDTC1, WFS1, WIPI1, YPEL1, YPEL3, YTHDC2, ZBED3, ZBED8, ZBTB22, ZBTB26, ZBTB3, ZDHHC17, ZFC3H1, ZFP14, ZFP62, ZKSCAN3, ZNF10, ZNF18, ZNF182, ZNF248, ZNF322, ZNF33A, ZNF341, ZNF362, ZNF417, ZNF497, ZNF519, ZNF540, ZNF589, ZNF671, ZNF738, ZNF775, ZNF789, ZRANB2, ZSWIM1

Column: SC-014-D2SC05511B-s001.xlsx-L-r_GA_20-Unnamed_6
Genes (648): ABCB7, ABHD16B, ACACB, ACAD10, ACCS, ACOT1, ACTR6, ACYP1, ADAM22, ADAMTS10, ADAMTS16, ADGRA2, AFF1, AHNAK2, ALG10, ALG10B, ALG11, ALX1, ANG, ANGPT1, ANK3, ANKRD36, ANKRD36C, ANKRD9, ANLN, APC2, ARHGAP11B, ARHGAP24, ARHGEF25, ARHGEF9, ARID3A, ARL17A, ARMC2, ARSK, ARTN, ASB16, ASB4, ASB9, ASF1B, ASPM, ATG4C, ATM, ATP2A3, ATP6V1E2, ATXN7L3B, AXIN2, B3GALT4, B3GNT9, B4GAT1, BBS10, BCAN, BDH2, BIVM, BLCAP, BMF, BOLA1, BRCA1, BSDC1, BTN3A3, BUB1B, C11orf71, C14orf119, C14orf132, C14orf93, C1GALT1C1, C1GALT1C1L, C1QTNF6, C1orf216, C21orf58, C5AR2, C5orf24, C5orf63, C6orf47, C8G, C9orf40, CACFD1, CACNA1G, CADPS2, CALCOCO1, CARD6, CARD9, CARF, CASTOR2, CBY3, CCDC121, CCDC150, CCDC61, CCDC77, CCDC88B, CCL28, CCNG2, CD24, CDH6, CDK18, CDKN1C, CDKN2C, CDON, CEMP1, CEND1, CENPI, CEP162, CEP192, CEP44, CFAP44, CHRNB1, CHST14, CIITA, CLCNKB, CLDND2, CLTCL1, CMKLR2, CMTM8, CNOT6L, COL9A3, CORO6, COX7A1, CPLANE1, CPPED1, CRB1, CREG2, CRYBG1, CSDC2, CT83, CTH, CTHRC1, CXXC4, CYB5R5, CYP24A1, CYP27C1, CYP2R1, CYP39A1, CYSRT1, DAG1, DBF4B, DCN, DDIT4L, DEXI, DHFR2, DHRS3, DIO2, DLGAP5, DLX4, DLX5, DLX6, DMBX1, DMRTA1, DMXL1, DNAJB5, DNAJC12, DOLK, DPY19L1, DPYSL2, DRP2, DSEL, DYRK1B, EDDM13, EEIG1, EFCAB7, EFHC1, EHD3, EID1, EID2, EID2B, EIF4EBP2, EMILIN3, ENDOD1, EOMES, EPHA5, EPHA7, EPM2AIP1, ERLEC1, ERV3-1, ETNPPL, EVC, EXD3, EYA1, F8A1, FAHD1, FAM135A, FAM13A, FAM13C, FAM151A, FAM167B, FAM20C, FAM219A, FAM227A, FAM229A, FANCF, FANCM, FBXL8, FBXO43, FGD4, FGFBP1, FIRRM, FITM2, FLVCR2, FMN1, FNDC1, FNDC10, FOXD2, FOXN1, FOXO4, FOXO6, FOXS1, FPGT, FZD10, FZD2, FZD6, GABRE, GABRQ, GALNT3, GAS2, GATD1, GLI4, GLRX, GLTPD2, GNAO1, GNAZ, GON7, GPER1, GPR139, GPR141, GPR150, GPR155, GPR173, GPR180, GPR20, GPX8, GRID1, GVQW3, H1-0, H1-10, H2AC11, H2AC6, H2BC11, H2BC13, H2BC21, H3C10, HBP1, HDAC11, HEATR5A, HEY1, HILPDA, HMGCS1, HMMR, HMX2, HNRNPH2, HOXA13, HOXB13, HOXB3, HPDL, HRCT1, HSPA1A, HSPA1B, HSPA1L, HSPA2, HSPA4L, HSPA6, HSPA8, HSPB3, HYAL1, ID3, IDH1, IDI1, IFNAR1, IFT70A, IFT80, IFT81, IFTAP, IGF1, IGSF10, IL22RA1, ING4, INPP5J, INSIG1, IPO8, IRAK1BP1, JAKMIP3, JRKL, KANSL1L, KANTR, KBTBD3, KBTBD6, KCNMB3, KCNMB4, KCNQ1, KCTD21, KCTD7, KDM8, KIAA1143, KIF3C, KIZ, KLHL24, KLHL27, KLHL3, KLHL38, KLHL9, KNDC1, KREMEN1, LBH, LCA5, LDOC1, LFNG, LGR6, LIPT2, LMO1, LMTK3, LPIN3, LRRC2, LRRC3, LRRC32, LRRC37A, LRRCC1, LRRK2, LURAP1L, MAGEF1, MAP1A, MAP2K6, MARCKS, MARCKSL1, MARCOL, MARVELD1, MATCAP2, MAVS, MBNL2, MCF2L, MED20, MED21, MED7, MESP1, MFAP3L, MFN1, MIEF2, MINDY1, MIP, MMAA, MMP11, MMP19, MMP21, MNX1, MPLKIP, MRE11, MRGPRF, MRPL34, MRPL50, MSH2, MSMO1, MTERF2, MTUS2, MYOCD, MYT1L, NANOS1, NAP1L5, NAPEPLD, NAT1, NAT14, NBEA, NCF2, NDNF, NDRG4, NDST3, NEK10, NEURL1B, NFATC4, NIPSNAP3B, NKX3-2, NLRX1, NOTCH2NLC, NPBWR1, NREP, NUDT12, NYNRIN, ODAD2, OGFOD2, OLFML2A, OMA1, OSBPL7, OSGEPL1, OTX1, P2RX1, PABIR1, PAK6, PAQR8, PASK, PBXIP1, PCBP1, PCDHAC2, PCDHB12, PCDHB13, PCDHGA10, PCDHGA7, PCDHGC3, PCK2, PCMTD1, PDCD4, PDE5A, PDGFRB, PDS5B, PDZD7, PEG10, PEX1, PEX2, PGCKA1, PGGHG, PGM2L1, PGRMC2, PHF7, PHTF1, PHYHIP, PIERCE2, PIF1, PIGC, PIGM, PIGV, PIK3R4, PKNOX1, PLA2G4A, PLAG1, PLCL1, PLCXD3, PLD4, PLPP6, PNMA1, PNPLA8, PNRC1, POLE2, POU3F2, PPM1E, PPP1R3E, PPP1R3G, PPWD1, PRDM6, PRH1, PRKG2, PRRT3, PSAT1, PSPH, PTPN4, PXMP4, RAB15, RAB17, RAB26, RAB3D, RAB40B, RAB5B, RALGPS1, RBL2, RECQL5, RFXAP, RHOBTB1, RHOBTB3, RHOV, RMI2, RNF26, RNFT1, RNPC3, RPGRIP1L, RRAGA, RTL8A, RTL8B, RTL8C, RTN4R, RUMY3, RWDD2A, S1PR3, SALL4, SAMD13, SAXO6, SCAND1, SCD5, SCN1A, SCN1B, SCUBE3, SDC3, SDHAF1, SDHAF4, SEC31B, SEMA6D, SEPHS2, SERPINB7, SERTM2, SESN3, SFN, SFXN5, SH3TC2, SIX5, SLAMF8, SLC12A8, SLC16A13, SLC17A5, SLC25A27, SLC25A42, SLC29A3, SLC2A12, SLC2A5, SLC30A4, SLC33A1, SLC34A3, SLC35A3, SLC35A4, SLC35E2B, SLC46A3, SLC5A3, SLC6A9, SLC9A3, SLF1, SMARCE1, SMIM10L1, SMIM14, SMIM30, SMIM8, SMPDL3A, SNN, SOX12, SPAAR, SPATA21, SPATA31H1, SPATA6, SPC24, SPIN4, SPINK13, SPINK5, SPRYD4, SPTLC3, SPTSSA, SQLE, SRP54, SRRM4, STARD9, STRADA, SULT1A1, SV2B, SWSAP1, SWT1, SYNE2, SYNJ2BP, SYNM, SYNPO2, SYT11, SYTL5, TAB1, TBC1D32, TBC1D8B, TCEAL1, TCEAL8, TENT5B, TESK2, TGFB3, TIGD7, TIMM10B, TIPE1, TMCC2, TMEM106A, TMEM107, TMEM143, TMEM168, TMEM187, TMEM203, TMEM254, TMEM266, TMEM60, TMT1A, TNFRSF11B, TNFSF12, TNS1, TP53INP2, TPGS1, TRAPPC2B, TRIM45, TRIM5, TRIM52, TRIM54, TRIM68, TRMT1L, TRMT61B, TRPM3, TRPV1, TSHZ2, TSLIG3A, TSPAN18, TSPYL1, TSPYL4, TSSK3, TTC23, TTC31, TTC32, TTK, TTLL6, TTPA, TUB, TUBA1A, TYW2, UBQLN2, ULK1, UNC50, UNC5D, UPRT, USP51, VAMP1, VASH2, VLDLR, VMAC, VPS54, VSIG10L2, VWA5A, VWDE, VWF, WDCP, WDHD1, WDR19, WDR5B, WDR6, WDR91, WDTC1, WFS1, WIPI1, YPEL1, YPEL3, YTHDC2, ZBED3, ZBED8, ZBTB22, ZBTB26, ZBTB3, ZDHHC17, ZFC3H1, ZFP14, ZFP62, ZKSCAN3, ZNF10, ZNF18, ZNF182, ZNF248, ZNF322, ZNF33A, ZNF341, ZNF362, ZNF417, ZNF497, ZNF519, ZNF540, ZNF589, ZNF671, ZNF738, ZNF775, ZNF789, ZRANB2, ZSWIM1

Column: SC-014-D2SC05511B-s002.pdf-4-Cytokines
Genes (9): BBC3, CXCL1, CXCL2, CXCL8, DDIT3, IL6, PMAIP1, TNF, TNFRSF10B
